Paper: PMC11912078
Gene lists read by software from the paper's tables and supplementary files (Rummagene). Names were converted to human gene symbols, whatever the organism studied; row order is not kept.

Column: tcr-14-02-761-supplementary.pdf-0-Unnamed_0
Genes (27): LRPPRC, YTHDC2, TRMT6, VIRMA, YTHDC1, TRMT10C, YTHDF3, RBM15, HNRNPC, FTO, YTHDF2, TRMT61A, ALKBH5, HNRNPA2B1, YTHDF1, METTL3, RBM15B, FMR1, IGF2BP2, TRMT61B, ZC3H13, METTL14, IGF2BP3, METTL16, WTAP, RBMX, IGF2BP1

Column: tcr-14-02-761-supplementary.pdf-0-Gene
Genes (31): NUDT4, NSUN7, LARP1, CYFIP1, DNMT3B, DCP2, ALYREF, NUDT10, DCPS, NSUN5, EIF4E3, EIF4E1B, YBX1, EIF4E, AGO2, EIF4E2, METTL1, GEMIN5, WDR4, NSUN4, TET2, NSUN3, TRDMT1, NSUN2, DNMT1, NCBP1, NUDT3, DNMT3A, NCBP2, NUDT16, NUDT11
